Source: Rummagene, which extracts columns of genes from supplementary tables. Genes are given as human symbols even where the study used another organism, and not in the table's order.

Genes (8): LAMA3, NFKB2, EGR1, TFRC, SQSTM1, FOS, HSP90AA1, TXNIP
Column: main.nxml--Unnamed_0
Caption: the particular genes that showed a high variation of fold change values (listed in **Table 1**)  The fold change values of up- or down-regulated genes in anisomycin-treated DLD-1 cells compared with control cellsUp-regulated genesHSP90AA1TFRCFOSEGR1Down-regulated genesLAMA3TXNIPSQSTM1NFKB2

Paper: PMC8190440
